Paper: PMC11463912
Source: Rummagene, which extracts columns of genes from supplementary tables. Genes are given as human symbols even where the study used another organism, and not in the table's order.

Column: 1414-431X-bjmbr-57-e13116.nxml-Table_1-Gene
Genes (6): IREB2 GAPDH SLC7A11 GPX4 FTH1 NCOA4
